Paper: PMC12576965
Source: Rummagene, which extracts columns of genes from supplementary tables. Genes are given as human symbols even where the study used another organism, and not in the table's order.

Column: v1.xml-Table_1-Top_gene_by_Open_Targets
Genes (18): APOBEC2 CKM CR1 INAVA JAZF1 MAPT MARK3 MPHOSPH9 MRC2 MTCH2 MTSS2 PLEKHA1 SRA1 TEX14 TNIP2 TNXB TSPAN14 UBE2F

Column: v1.xml-Table_2-Top_gene_by_Open_Targets
Genes (6): EPHA5 HLA-DQA1 MAPT TANK TEAD1 USP8
